Source: Rummagene, which extracts columns of genes from supplementary tables. Genes are given as human symbols even where the study used another organism, and not in the table's order.

Genes (50): ACAN, ACVR2A, ADRB2, ANKH, ANXA2, BCL2, BMPR1B, CACNB4, CAV2, CENPF, CLEC3B, COL11A1, COL12A1, COL1A1, COL1A2, CYTL1, FOXC2, GHR, GJC1, GNAS, IGFBP4, IGFBP5, JAG1, KIAA1217, MBNL1, MEF2C, MMP9, MORF4L2, MSX2, NF1, NR2F2, NRG1, OBSL1, PRKRA, RARB, RUNX2, RXRA, SDC1, SIRT2, SORT1, SOX9, TBX2, TBX3, TBX5, TCF7L2, TGFBR2, THRA, TNFRSF11B, TPM1, VDR
Column: 12891_2015_Article_724.nxml--Gene_name
Caption: of many genes classified in skeletal system development in the absence of calcium crystals [**2**]  Differentially expressed genes in PC-treated and PC-E-treated cells compared with untreated cellsIGFBP5CACNB4TPM1JAG1MORF4L2NRG1SIRT2NF1OBSL1MBNL1CAV2RXRANR2F2TCF7L2TBX2ADRB2SORT1GJC1CENPFBCL2TBX3SDC1TBX5RARBANXA2VDRGNASACANCOL1A1COL1A2COL11A1COL12A1MSX2GHRMEF2CTHRARUNX2CLEC3BIGFBP4PRKRATNFRSF11BBMPR1BANKHACVR2ACYTL1SOX9FOXC2KIAA1217MMP9TGFBR2

Paper: PMC4588234
